Paper: PMC11952287
Source: Rummagene, which extracts columns of genes from supplementary tables. Genes are given as human symbols even where the study used another organism, and not in the table's order.

Column: fcaf114_supplementary_data.docx-0-Protein
Genes (45): LSM7, VGF, CST3, IL10, PPIA, GPNMB, NRXN3, CDH13, EPHA4, COX5A, MT-CO2, SRSF1, SNRPE, CSF2, UCHL1, RBM45, FBLN1, CAPG, CHI3L1, SNRPD2, RAN, SOD1, VDAC1, H4C1, MAP2, IL15, GAPDH, IL6, LSM3, MAGOH, LDHA, VPS4B, ANP32A, PARK7, YBX1, CHIT1, MIF, HNRNPC, STAT1, H2BC11, PIK3C2A, EEF1A1, NRXN1, TUBB, IL2
